Paper: PMC7426509
Source: Rummagene, which extracts columns of genes from supplementary tables. Genes are given as human symbols even where the study used another organism, and not in the table's order.

Column: fphys-11-00966.nxml--Gene; Table_1.DOCX-0-Gene
Caption: and the total number of alleles in called genotypes (AN) of greater than 10 (**Table 2**)  Number of highly common novel SNPs from target sequencingHIF1ANFGF23EPHB2COL15A1SLCO4C1DGAT2MAN1A2ARF6SAA1/2*CXCL5CXCL9IL8RAMP1ANPEPGFRA1LIPGLBP
Genes (16): SLCO4C1 LBP EPHB2 CXCL8 HIF1AN RAMP1 FGF23 CXCL9 COL15A1 MAN1A2 ARF6 DGAT2 GFRA1 CXCL5 LIPG ANPEP

Column: Table_1.DOCX-1-Gene
Caption: their associated SNPs that passed the transmission disequilibrium test (TDT) (Table 1, Also see **Supplementary Tables**)  Click here for additional data file
Genes (21): GFRA1 CXCL8 IGFBP1 C6 LBP ANXA2 CXCL5 TNC CD44 HIF1A NPC1 USP6 EPHB2 ARF6 INVS DGAT2 COL15A1 NEUROD1 HIF1AN CFTR MAN1A2

Column: Table_1.DOCX-2-Term
Caption: their associated SNPs that passed the transmission disequilibrium test (TDT) (Table 1, Also see **Supplementary Tables**)  Click here for additional data file
Genes (27): HLF NFIL3 BPTF FOXO4 PLXNA2 RREB1 FOXQ1 HOXA3 IRF1 PAX6 LHX3 GFI1 HSF2 TLX2 SOAT1 SRY FOXD3 MYB JUN FOXO1 HNF1A TBP IRF7 RFX1 STAT3 CDC5L SPZ1

Column: Table_1.DOCX-4-Gene
Caption: their associated SNPs that passed the transmission disequilibrium test (TDT) (Table 1, Also see **Supplementary Tables**)  Click here for additional data file
Genes (157): RGS1 PDGFD GBA3 ITGB8 SPINK1 ANXA2 PMP22 ANXA13 LSS BICC1 SCTR MOXD1 SLC12A2 PSAT1 IGF1 ELOVL7 SLC2A10 PFKFB3 HPX CA12 TMSB10 DTNA ANKRD1 IGSF9 DHRS13 CD24 TNFAIP3 SLC22A1 GNAO1 RGS4 MOGAT2 DCDC2 IL32 CFHR5 TMEM156 LRG1 EMP1 WDR72 SERPINE2 BBOX1 FDPS MMP19 CLIC6 EPCAM CXCL8 OLR1 AKR1B10 LUM GNMT SELENBP1 CRP CCL18 HP AVPR1A CNDP1 HMGCS1 CCDC80 HLA-DMB THRSP GPNMB KRT19 PZP TTPA CXCL10 STK39 HAO2 AKR1D1 RAB11FIP1 MMP7 ACSS2 MFAP3L ITGA2 SPP1 VCAN ASPN PROM1 RND2 HSD17B6 GDF15 PRG4 CXCR4 TACSTD2 MAT1A FCN3 GEM STARD5 LRIG1 IGF2 C9 IDH2 CCL20 PKHD1 AKR1C4 ANTXR1 GPX2 THY1 GPRIN3 EFEMP1 THBS2 SCRN1 HAMP PCOLCE2 AGXT2 CYP1A2 AOX1 CAPG RGCC CCN2 PLA2G7 ACACB MMP2 LAMC2 COL6A3 TM4SF1 SQLE ORM2 RDH16 MOCOS SLC17A2 ITGAX HBB KRT23 GLYATL1 C4BPB SAA1 VTCN1 ADH4 HPR SERPINA3 MLEC DHODH FAP DTX4 KRT7 SULF1 STEAP3 CFHR4 MT1M PHGDH B3GNT5 STMN2 CES1 SC5D KCNK5 ELOVL6 TMEM97 ADRA1A ORM1 CDH6 CXCL6 SLC44A3 SLC2A3 SULT1C4 SERPINA10 SGIP1 ADGRA3 PLAT

Column: Table_1.DOCX-5-Gene
Caption: their associated SNPs that passed the transmission disequilibrium test (TDT) (Table 1, Also see **Supplementary Tables**)  Click here for additional data file
Genes (491): SLC46A1 FLNC HBA1 TMEM132A HLA-DRB1 HAS1 GSTA2 STC1 ITGAX EPCAM LTBP2 SMOC2 GLYATL1 SRD5A2 HSD17B6 CCL20 SPINT2 IL6 IGFLR1 LBP NR1D1 BICC1 STMN2 COBLL1 PLAUR HPR S100A11 SLCO2A1 KLHL6 RAB11FIP1 FGA DNAJC3 SH2D3A F2RL3 LAMC2 ARRDC2 SYT7 SQLE SNTB1 PRG4 STC2 COMP MLEC PFKP HAMP SERPINA1 SCD5 PDPN AVPR1A DDR1 IL32 CLIC6 GDF15 RGS2 ITGA2 CACNA1H C4BPB CA9 CYP26A1 SLC22A1 KNDC1 JCHAIN RAB25 CFTR TTPA ELOVL7 CAPG EFCAB12 UGT1A6 SCRN1 FOXP3 ANXA2 RXRA TBX15 SDCBP2 LRIG1 RAMP1 SOD3 LUM DEFB1 MLIP GNMT NSDHL GPRC5A PTHLH AGL PLAU HMGCS1 LSS C6 PSKH1 LOXL1 PDGFA PKHD1 SERPINA10 ITIH5 PLVAP GSTM1 MRO SNAI1 DHRS13 CPN1 FGB ACKR1 FA2H RND2 ST14 SLC2A3 CCN2 B3GNT3 ASPN PTGS2 GPX2 HLA-DMB MUC20 C9 PRELP TM4SF1 PTH1R MMP7 ANTXR1 SLC29A4 SERINC5 RDH16 WNT4 CMBL NCAM1 GJA1 SAA1 LPL CCL18 VSIG2 ARL4D SLC16A3 DGAT2 NDST1 F2RL1 FOXA1 RGS4 PLAT BDKRB2 CXCR4 TACSTD2 MDK CFHR4 ISG15 KRT23 MMP1 CXCL6 CDHR2 PFKFB3 COL10A1 SLC1A3 RGCC ADH4 CDH6 MYRF EEF1A2 SULT1C4 KLF5 HBA2 SPINT1 GBA3 HLA-A STARD5 CPZ CYP51A1 HSPA6 ADH6 CES3 GHR TNFRSF12A APOD BHMT RNASE1 LMAN1 ABLIM2 AQP1 FABP4 CCL8 ACP5 ORM1 CXCL8 IGF1 CLDN7 LSP1 RRAD ITGA3 GALNT2 THRSP MSC DPEP1 FADS1 EREG CHRNA4 DKK1 C2CD4B PTGDS GATA4 SLC12A2 THBS2 PRAG1 HOPX PDGFD PAQR5 DUSP2 PAPLN ENO2 SEMA3C TSPAN33 CFHR5 ANXA1 CRP DUSP1 PSAT1 KRT7 TMSB10 CNDP1 EGLN3 HSPA1A FCN3 ITGB8 MFAP3L SPINK1 TMEM97 GOLGA7B ARG2 KLB PHGDH FMOD SGIP1 OASL CFHR3 CD52 CYP2C18 CHST4 SLC30A2 KDM5D MT1M GFRA1 CLEC11A INHBC GFPT2 ANPEP NUCB2 AGXT2 LRG1 DKK3 SCTR PDLIM4 DUSP8 MOXD1 CLGN OXTR SELE CXCL9 MMP19 IGSF9 MXRA8 PMEPA1 HS3ST1 WDR72 TUBB3 ACACB MAT1A HBB RPRD1B VIM SFRP4 MME SLC13A5 ETNK2 PCOLCE2 CCND2 RGS1 S100A6 B3GNT5 DBN1 FADS2 SLCO1B3 KRT81 PADI1 FMO2 HTRA3 DDX3Y ADGRA3 AKR1C4 GNAO1 NEU4 HES4 FGG NFKBIE TSPAN8 LIPG MUC13 HK2 PKLR PEG3 OLR1 CD34 UBD CD24 FGF19 ANKRD1 EPHB2 ISLR SEMA3B HS3ST2 SERPINE2 ADCY1 SERPINA3 LAMP5 ETV4 BHLHE41 CGA FSTL3 PRSS22 CCL4 HBEGF ACKR3 AKR1B10 SPP1 ALAS2 CD83 ACSS2 DHODH KRT80 INHBA KRT19 TCEA2 CRYAB COXFA4L3 HLA-DMA AP1M2 ANXA3 COL15A1 HIPK2 LARP6 DBNDD1 ADRA1A AR CLDN4 SC5D HAO2 ATP6V0E2 ADM TAX1BP3 IGFBP7 BBOX1 TESC GZMB STEAP3 IP6K3 HPX IFI6 HBG1 SPTBN2 EMP1 SULF1 SOX4 IGFALS CCL5 SYT13 CCL21 STK39 CTHRC1 MEDAG CRYAA TNFAIP3 PDZK1IP1 CCDC9B EFEMP1 FAP FGF23 PLPP2 BATF MICAL1 MAMDC4 CYP1A2 SOX9 KCNE4 SLC28A1 PHLDA3 CYBRD1 SEC11C EIF1AY SLCO4C1 MGP ORM2 CXCL1 COL11A1 AEBP1 SELENBP1 IDH2 SAA2 CLDN10 HBG2 SMIM3 AKR1D1 PLA2G7 PROM1 EVA1C TMEM156 YPEL2 TREM2 MBNL3 ASPHD1 MMP2 BACE2 CNTFR ELOVL6 VTCN1 CYP2E1 S100P EPS8L1 CHIT1 CA12 VSTM2L LGALS3 CLDN15 FDPS SLC17A2 THY1 ARL4C ITGBL1 HSPA1B ULK4 PID1 ATF5 PZP DUSP5 CLCF1 NQO1 SORD ACHE DACT2 DNAAF1 COL7A1 ANXA13 DTNA CD7 KRT17 GEM AOX1 COL16A1 MOCOS HSPB8 CTSK HILPDA SLC23A1 KCNK5 KDM8 TXNIP TTC9 CCDC80 LYNX1 HP ST3GAL1 NUGGC CXCL10 IGF2 SLC44A3 USH2A SEZ6L2 RAB27A IGFBP5 GPRIN3 CES1 TBC1D16 DTX4 HMGCR MOGAT2 SLC2A10 PCSK1N CCL3 WNT10A DCDC2 CYGB GSTP1 PMP22 GABRP COL6A3 SPRY1 PRDM1 GREM1 PLIN1 CXCL5 VCAN GPNMB CDC42EP5 CCDC69

Column: Table_1.DOCX-6-Gene_Symbol
Caption: their associated SNPs that passed the transmission disequilibrium test (TDT) (Table 1, Also see **Supplementary Tables**)  Click here for additional data file
Genes (178): OR6C68 SPHKAP IL15RA TCP11L2 MS4A6E PIK3C2G L1TD1 RTKN2 DMAC2 CHD9 FLNB LRP2 OR51S1 CHRNA9 OR5AL1 PITRM1 SMYD4 NOP14 OR2M7 SNX32 OR1I1 ZFR2 ATP6V0A4 OR6N1 TINAG POMGNT1 COL9A1 OR51B2 MYH13 SMC6 CFL1 MFGE8 CFAP107 CCDC88C OLFML2A PLD4 ZNF565 NLRX1 RNF44 DHX37 HBG2 OR52L1 OR7G2 CSMD2 PIWIL3 KLRC4 TNFRSF10D OR8K1 C17orf58 VWDE MMP26 CCDC125 LRRC25 ABCC6 FRAS1 HYAL3 DEUP1 RBCK1 HBE1 GEN1 PARVA RHBG HTT TAF1C PZP UBAP2 CFAP263 DOCK8 DRC12 AADACL3 CERKL PTCHD3 SYNJ2 AHNAK2 MYO18B NHERF4 ZNF550 IL38 INPP5F ZNF280A ANKK1 COL6A2 SIGLEC1 MUS81 SYNE1 ELAVL1 VSTM1 OR52J3 CCDC50 ZNF219 FUT2 CSRNP1 TNC MUC4 IGFBP1 DAPL1 DBT OR51B5 PRODH SYNE2 DGCR6 MYO3A FXYD5 AKAP13 OR8S1 SEC23IP PTF1A C10orf120 SLFN12 ZNF30 OAF RERGL C7orf57 SDK1 BCKDHA WASHC4 CD300LD NEUROD1 RGL4 SLC39A12 TMEM151B PSD3 CD44 SPHK1 ABHD15 KIF16B STIL HHLA2 TIMD4 GPR148 SPATA2L CARMIL3 SIM2 OR1F1 TRDN PXMP4 WIPI1 SLC22A14 ZNF549 CLCNKA ITM2C DRC5 UBE2O FBN3 OR1N2 DNAH14 IFT88 CLCA1 PKD1L2 RBM47 ZNF229 ZNF792 MXRA5 CNGB3 CTNNA3 FRK DCDC2 DNAH11 OR1L8 OR8U3 RIOK2 UBQLN4 NBPF3 NUP160 IGHMBP2 PLA2G4F TP53I13 SCN7A TNR DKK3 WDR35 SORL1 B3GNT8 ZNF223 GRK4 PREPL FARP1 EDA2R
